Paper: PMC5703959
Gene lists read by software from the paper's tables and supplementary files (Rummagene). Names were converted to human gene symbols, whatever the organism studied; row order is not kept.

Column: 41598_2017_Article_16722.nxml--GENE
Caption: The conjunction FDR analysis detected **2**  Conjunction FDR: Pleiotropic Loci in BMI and T2D (cFDR < 0.05)FTOTCF7L2PPARGJAZF1IGF2BP2NRXN3ADAMTS9–AS2AKAP6, NPAS3GIPRFCHSD2PSRC1, MYBPHLHHEX, EXOC6KLF14, MIR29APUM1ARAP1GNPDA2, GABRG1ZNF664, FAM101ALOC10272396, LINC01052GPR139, GP2BCL2C2CD4A, C2CD4B
Genes (11): ARAP1, BCL2, FCHSD2, FTO, GIPR, IGF2BP2, JAZF1, NRXN3, PPARG, PUM1, TCF7L2
